Paper: PMC9674918
Gene lists read by software from the paper's tables and supplementary files (Rummagene). Names were converted to human gene symbols, whatever the organism studied; row order is not kept.

Column: mmc3.docx-0-Gene_name
Caption: Supplementary table 1.docx
Genes (6): CD3G GAPDH ID3 OSCAR PSTPIP2 SLC2A3
